Gene lists read by software from the paper's tables and supplementary files (Rummagene). Names were converted to human gene symbols, whatever the organism studied; row order is not kept.

Genes (11): WTAP, METTL14, METTL3, FTO, YTHDF2, ACTB, ALKBH5, YTHDC1, YTHDF3, YTHDF1, YTHDC2
Column: v1.xml-Table_1-Target_Protein; v1.xml-Table_2-Genes

Paper: PMC13761495
